Paper: PMC7304104
Gene lists read by software from the paper's tables and supplementary files (Rummagene). Names were converted to human gene symbols, whatever the organism studied; row order is not kept.

Column: WJG-26-3098.nxml--Gene
Caption: level, Firmicutes, Actinobacteria, Proteobacteria, and Bacteroidetes were the predominant phyla in all groups (Figure **2**)  Variants/mutations in Crohn's disease candidate genes and the alteration of intestinal microbiomeIL10IL10RANOD2ATG16L1CARD9
Genes (5): IL10 NOD2 IL10RA ATG16L1 CARD9
